Paper: PMC11118419
Gene lists read by software from the paper's tables and supplementary files (Rummagene). Names were converted to human gene symbols, whatever the organism studied; row order is not kept.

Column: nihpp-2023.11.08.562798v2.nxml--epitope
Genes (5): FCGR1A ITGA6 PDGFRA PECAM1 PTPRC
